Paper: PMC6169824
Gene lists read by software from the paper's tables and supplementary files (Rummagene). Names were converted to human gene symbols, whatever the organism studied; row order is not kept.

Column: supp_mcs.a003004_Supplemental_Tables.xlsx-Table_S1-Table_S1_Comparison_of_Gene_Expression_FPKM_for_the_Top_25_Genes_in_the_Metastasis
Caption: Supplemental Material
Genes (22): ACTB, ACTG1, ALB, APP, B2M, CALR, CD44, CHGB, CPE, EEF2, HLA-A, HSP90AB1, HSP90B1, INSL5, NPM1, PCSK1N, PTMA, PTMS, SCG2, SCG5, TTR, VIM

Column: supp_mcs.a003004_Supplemental_Tables.xlsx-Table_S2-Table_S2_Comparison_of_Gene_Expression_FPKM_for_the_Top_25_Genes_in_Normal_Liver
Caption: Supplemental Material
Genes (25): ALB, ALDOB, AMBP, APOA1, APOA2, APOB, APOC3, APOH, C3, CYP2E1, FGA, FGB, FGG, GC, HP, HRG, ORM1, PLG, RBP4, SERPINA1, SERPINA3, TF, TPT1, TTR, VTN

Column: supp_mcs.a003004_Supplemental_Tables.xlsx-Table_S3-Table_S3_GO_anlaysis_of_the_Top_Genes_in_Presacral_Mass
Caption: Supplemental Material
Genes (20): ACTB, ACTG1, APOD, B2M, CALR, CHGB, CPE, EEF2, ENPP2, GCG, HSP90AB1, HSP90B1, INSL5, NPM1, PTMA, PTMS, SCG5, TPT1, TTR, VIM

Column: supp_mcs.a003004_Supplemental_Tables.xlsx-Table_S4-Table_S4_GO_Analyiss_of_Top_Differentially_Expressed_Genes_in_Liver_Metastasis
Caption: Supplemental Material
Genes (18): ADCYAP1, CDH17, CHGB, ELAPOR1, GUCY2C, HEPACAM2, LCN1, MUC13, PARM1, PCSK1, PCSK1N, PTPRN, QPCT, SCG2, SCG3, SCGB2A1, SEMA3D, VGF

Column: supp_mcs.a003004_Supplemental_Tables.xlsx-Table_S8-Table_S8_Gene_Descriptions_and_Names_For_Genes_in_Figure_2_and_3
Caption: Supplemental Material
Genes (42): ACTB, ACTG1, ADCYAP1, APOD, B2M, CALR, CDH17, CHGB, CPE, EEF2, ELAPOR1, ENPP2, GCG, GUCY2C, HEPACAM2, HSP90AB1, HSP90B1, INSL5, KIF5C, MS4A8, MUC13, NPM1, PARM1, PCSK1N, PPP1R1B, PPY, PRPH, PTMA, PTMS, PTPRN, PYY, QPCT, SCG2, SCG3, SCG5, SCGB2A1, SEMA3D, TFF1, TPT1, TTR, VGF, VIM

Column: supp_mcs.a003004_Supplemental_Tables.xlsx-Table_S10-Table_S10_Comparison_of_Gene_Expression_FPKM_and_Average_Fold_Change_in_Expression_for_Set_A_and_Set_B_Genes_From_Fig_3
Caption: Supplemental Material
Genes (26): ACTG2, ASCL1, CHRDL1, CNN1, COMP, DES, ECRG4, FAM131B, FAM81B, FBLN1, HLA-G, IGFBP6, LCN1, LY6H, MAGEA3, MARCHF11, MFAP5, MYH11, MYOC, NELL1, PDZRN4, PRRX1, RET, SFRP2, SFRP4, TCN1

Column: supp_mcs.a003004_Supplemental_Tables.xlsx-Table_S11-Unnamed_9
Caption: Supplemental Material
Genes (148): ABCG4, ABTB3, AHNAK2, ARAP3, ARHGEF38, ARID1B, ARMC2, ATP2B4, AUTS2, BMPR1B, C12orf56, CCDC70, CDK15, CHD8, CKB, CLRN1, CRPPA, DDOST, DERL3, DHX57, DNAAF9, DNAJA4, DNAJC18, DPY19L4, DR1, EEF1A2, EPS15L1, FAM50A, FANCE, FARSB, FASTKD1, FIBCD1, GABRB1, GLIS2, GOLGA8K, GPATCH1, GPR20, GTF3C4, HBM, HNRNPF, HSF5, IL22, IL33R, IMPG2, INSM1, ITGB8, JPT1, KIAA1210, KIF13A, KIF5A, KRT6A, KRTAP10-9, LAMA2, LAMC3, LARP1B, LCMT1, LYPD4, LYST, MAP4, MCUB, MEF2C, MEGF8, MLLT6, MMS22L, MRC2, MTMR3, MUC19, MYF6, NBPF1, NEDD1, NETO2, NMRAL1, NOP2, NOVA2, NPIPB6, NRG2, ODAD4, OR4D5, OR8I2, OTOGL, P2RY13, PARVG, PCDHB16, PCNX1, PDIA5, PELI1, PER2, PGAP1, PICALM, PLEKHA7, POM121L12, PPAT, PPIAL4G, PPP4R3B, PRDX5, PRRC2B, PSG5, PTCH2, PTPRK, RABL3, RAD54L2, RANBP17, RANBP2, RBBP8NL, RCSD1, RHOT1, RNF123, RPS6KB2, RTN4, SAMHD1, SAP30BP, SAPCD2, SDK1, SETD2, SFT2D1, SHANK2, SLC15A1, SLC26A11, SLC35E4, SLC38A12, SLC9C2, SOX1, SPACA3, SPIDR, ST6GALNAC3, STK33, TCAP, TDRD5, TERF1, TMEM135, TMEM204, TMEM87B, TNFSF8, TOX4, TREML2, TSC2, TTK, TUB, TUBA1A, TUBA8, TUSC1, TUT4, UBTD2, WDR48, ZFHX4, ZNF211, ZSCAN10, ZSCAN18

Column: MCS003004Erd.nxml--Gene
Caption: 2013 were compared to determine a possible cell of origin for the presacral mass (**Table 1**)  Gene expression (FPKM) in resected samples for enteroendocrine-specific genes in the gastrointestinal tractGIPGCG3.52.1CCKGASTTPH10.0HDC11.1NTSSCTLEPMLNSSTGHRL62
Genes (12): CCK, GAST, GCG, GHRL, GIP, HDC, LEP, MLN, NTS, SCT, SST, TPH1
